Gene lists read by software from the paper's tables and supplementary files (Rummagene). Names were converted to human gene symbols, whatever the organism studied; row order is not kept.

Genes (73): RAF1 STK11 NQO1 NPM1 NRAS HRAS SULT1A1 PPP2R1A GNA11 JAK2 CDK4 EZH2 IDH2 CSF1R SMARCB1 SLC19A1 JAK3 CYP2C8 PAX5 DPYD U2AF1 GNAS PIK3CA KDR PDGFRA MPL FGFR1 STAT3 SF3B1 CDKN2A HNF1A CBL FLT3 UGT1A1 ABCB1 RB1 NOTCH1 FBXW7 KIT TPMT CYP2D6 PTEN CYP3A5 EGFR MET SMO NFE2L2 JAK1 CHEK2 FGFR2 BRAF ERBB3 CTNNB1 SMAD4 RET TP53 MTHFR ATM ABL1 CYP2C19 PTCH1 ERBB4 AKT1 CDH1 APC KRAS DNMT3A GSTP1 ALK VHL CYP3A4 ERBB2 MLH1
Column: mmc1.docx-0-Gene

Paper: PMC11016705
